Paper: PMC11348493
Source: Rummagene, which extracts columns of genes from supplementary tables. Genes are given as human symbols even where the study used another organism, and not in the table's order.

Column: RA-014-D4RA05437G.nxml--Mechanisms
Genes (6): C3, SET, C4A, C2, C5, ZHX2
